Gene lists read by software from the paper's tables and supplementary files (Rummagene). Names were converted to human gene symbols, whatever the organism studied; row order is not kept.

Genes (16): LDLR, BRAP, IL6, CHRNA4, CREB3L1, ABO, PTPN11, TCF7L2, HLA-B, COL4A1, EDNRA, SMOC1, MMP3, LPL, HDAC9, CHRNA3
Column: main.nxml-Table_I-Gene

Genes (14): COL4A1, LPL, TNFSF11, LDLR, SMOC1, PTPN11, HDAC9, IL6, ABO, CHRNA3, MMP3, TNFRSF11A, HLA-B, TCF7L2
Column: main.nxml-Table_II-Gene

Genes (77): OLR1, GUCY1A1, PTPN11, MTHFR, OSBPL10, ACE, F2, ABO, ITGB3, IL17A, IL10, NOS2, ITGA2, SLC2A10, AGTR2, HIF1A, C12orf42, FGG, ADAMTS7, MMP9, ENPP1, CCSER1, MMP3, HLA-B, CARD8, CHI3L1, MTTP, LPA, TNFRSF11A, GNB3, ALOX12, IL6, PCSK9, ADAMTS13, PECAM1, FABP2, IL18, SMOC1, CHRNA3, EDN1, NOS3, NPR3, NPR1, VPS13D, NR4A2, JAK2, WRN, HDAC9, ICAM1, NPPB, ZEB2, CELSR2, SERPINE1, NPR2, PSRC1, EDNRA, COL4A1, LDLR, NPPC, LPL, SAA1, CBS, CX3CR1, CRP, VEGFA, FGB, COMMD1, SRD5A1, CCL2, BRAP, ACKR1, ZPR1, TCF7L2, MIF, SELE, DLGAP1, CETP
Column: mmc2.docx-3-Gene

Genes (36): CBS, SELE, TNFRSF11A, MIF, CD14, ZPR1, AGTR2, PTPN11, HDAC9, NOS3, CX3CR1, CYP2C19, F2, MMP9, LPA, SMOC1, ACE, TCF7L2, IL10, COL4A1, CCL2, P2RY12, MTHFR, CHI3L1, CRP, VEGFA, LPL, LDLR, TNFSF11, CHRNA3, ICAM1, HLA-B, IL6, MMP3, NR4A2, ABO
Column: mmc2.docx-4-Gene

Paper: PMC10832467
